Paper: PMC9071881
Gene lists read by software from the paper's tables and supplementary files (Rummagene). Names were converted to human gene symbols, whatever the organism studied; row order is not kept.

Column: 5616942.f1.docx-0-Gene_names
Caption: Supplementary Table 1: information of predicted CQQN targets. Supplementary Table 2: information of known pharyngitis-related targets. Supplementary Table 3: top 10 GO enrichment of biological processes (BP), cellular components (CC), and molecular functions (MF) with their representative enriched terms (one per cluster). Supplementary Table 4: top 20 KEGG pathway  Click here for additional data file
Genes (203): ABCG2, ACACA, ACHE, ACP3, ADH1C, ADORA1, ADORA2B, ADORA3, ADRA1A, ADRA1B, ADRA2A, ADRB1, ADRB2, AHR, AHSA1, AKR1B1, AKR1C3, AKT1, AR, ATP1A1, BACE1, BAX, BCL2, BCL2L1, BIRC5, CASP3, CASP8, CASP9, CAV1, CCNA2, CCNB1, CCND1, CD40LG, CDK1, CDK2, CDKN1A, CHEK1, CHEK2, CHRM1, CHRM2, CHRM3, CHRM4, CHRM5, CHRNA7, CHUK, CLDN4, COL3A1, CTRB1, CTSD, CXCL10, CXCL11, CXCL2, CXCL8, CYP1A1, CYP1A2, CYP1B1, CYP3A4, DCAF5, DIO1, DPP4, DUOX2, E2F1, E2F2, EGFR, EIF6, ELK1, ERBB2, ERBB3, ESR1, ESR2, F10, F2, F3, F7, FOS, GABRA1, GABRA2, GABRA3, GABRA6, GCK, GJA1, GRIA2, GRM2, GSK3B, GSTM1, GSTM2, HAS2, HIF1A, HK2, HMOX1, HSD11B2, HSF1, HSP90AA1, HSPB1, HTR2A, ICAM1, IFNG, IGF2, IGFBP3, IKBKB, IL10, IL1A, IL1B, IL2, IL6, INSR, IRF1, JUN, KCNH2, LTA4H, LTB4R, MAOA, MAOB, MAPK1, MAPK14, MAPK8, MMP1, MMP2, MMP3, MMP9, MPO, MTOR, MYC, NCF1, NCOA1, NCOA2, NFE2L2, NFKBIA, NKX3-1, NOS2, NOS3, NPEPPS, NQO1, NR1I2, NR1I3, NR3C2, ODC1, OLR1, OPRD1, PARP1, PCOLCE, PDE5A, PGR, PIK3CG, PIM1, PLAT, PLAU, PON1, PPARA, PPARD, PPARG, PPM1B, PPP1CC, PPP2CA, PPP2R5A, PPP3CA, PRKACA, PRKCA, PRKCB, PRSS1, PSMD3, PTAFR, PTGER3, PTGS1, PTGS2, PTPN1, PTPN2, PTPN22, PTPN6, PTPRA, PYGM, RAF1, RASA1, RASSF1, RB1, RELA, REN, RORC, RUNX1T1, RUNX2, RXRA, SCN5A, SELE, SERPINE1, SLC2A4, SLC5A1, SLC5A2, SLC6A2, SLC6A3, SLPI, SOD1, SPP1, STAT1, STAT3, SYK, THBD, TNF, TOP1, TOP2A, TP53, TYMS, VCAM1, VEGFA

Column: 5616942.f1.docx-1-Target_names
Genes (189): ABCB1, ABCC2, ACHE, ADH1B, ADH1C, ADH5, ADNP, ADRA2A, ADRA2B, ADRA2C, ADRB1, ADRB2, ALB, ALDH2, ALOX5, ALS2, ARHGAP29, ARVCF, ASAH1, BATF2, BCL2, BCL2L2-PABPN1, BMP4, CARD8, CCL3, CCR2, CCR5, CD19, CD1A, CD4, CD6, CD8A, CDH1, CDKN2A, CES1, CNGA1, COL11A1, COMT, CPT2, CR2, CRP, CSF2, CX3CR1, CXCL8, CXCR4, CYP1A2, CYP2B6, CYP2C19, CYP2D6, CYP2E1, CYP3A4, DGCR2, DGCR6, DGCR6L, DGCR8, DLG1, DLX4, DMPK, DOCK8, DRD1, EDA, EDN1, ELANE, ERGIC1, ESS2, ETV5, F12, FCGR1A, FCGR2A, FGF10, FGF8, FN1, FUT2, GALNS, GAST, GCLC, GFI1, GGCT, GLB1, GNAI3, GP1BB, GPT, GRIN1, GRIN2B, GSC2, GSTM1, GSTM3, H2AC18, HIRA, HLA-A, HLA-B, HLA-C, HLA-DQB1, HLA-DRB1, HOXA3, HTT, IFNG, IFNGR1, IFNL3, IL1B, IL1RN, IL4, IL6, IL6R, IL6ST, IRF3, IRF6, IRF9, ISL1, JMJD1C, KCNMA1, LACTB, LRP12, LTB4R, MAGT1, MAOA, MATR3, MBL2, MEFV, MID1, MSX1, MVK, MYD88, MYOM2, NECTIN1, NFKB1, NFKB2, NKX2-6, NLRP12, NLRP3, NUP214, ORM1, ORM2, OTC, PABPN1, PADI4, PAGR1, PI4KA, PLCB4, POLA1, PTEN, PTGS2, PTPN22, RANBP2, RHD, RPGR, RREB1, SAG, SCN10A, SCN1A, SCN2A, SDHB, SEC24C, SH2D1A, SLC11A1, SLC15A1, SLC15A2, SLC22A6, SLC22A8, SLC29A3, SLC5A1, SLC9A6, SPAG7, SPEG, SRP54, STAT1, STAT3, STK4, SUMF2, TAF1, TANGO2, TBK1, TBX1, TBXA2R, TCIRG1, TICAM1, TLR9, TNF, TNFRSF1A, TP53, TP63, TRAF3, UFD1, UGCG, UGT1A9, UNC93B1, WDHD1, XIAP, ZNF341

Column: 5616942.f1.docx-1-Target_names_1
Genes (183): ACP1, ADCY6, ADGRG1, AIRE, ALDH1A2, ARID1B, ASH1L, ASPA, ATM, ATP2B3, BDNF, BRSK2, CACNG2, CALCA, CAMK2A, CAMK2B, CCNA2, CCND1, CCR6, CD27, CD40LG, CD44, CD81, CDC45, CDH15, CFHR1, CFHR5, CHAMP1, CHD7, CIC, CLTC, CLTCL1, CNTNAP1, CRKL, CSNK2B, CTLA4, CTNS, CUX1, CXCL9, CYP1A1, DEAF1, DES, DISC1, DLST, DRD2, DYNC1H1, ECM1, EDA2R, EDAR, EEF1A2, EGFR, EPB41L1, ERLIN2, EXOSC9, FADD, FAS, FASLG, FH, FLCN, FMR1, FOXN1, FTL, GABRA2, GATA4, GIPC1, GNB1L, GRHL3, GSC, GSTP1, GSTT1, HIC2, HIF1A, HIVEP2, HLA-DQA1, HP, HTR2A, ICAM1, ICOS, IFNA1, IKZF1, IL10, IL2, IL7, ING1, ING3, KCNQ5, KDM5B, KIF1A, KIF1B, KIRREL3, KRT13, LBR, LEP, LZTR1, MAOB, MAX, MBD5, MDH2, MED12L, MED15, MGMT, MRPL40, MS4A1, MTRFR, MYOT, MYT1L, NEB, NF1, NGLY1, NKX2-5, NRXN1, PIK3CA, PLG, PLXND1, PPP3CA, PRKCD, PRODH, RAB11A, RAG1, RAG2, RAI1, RANBP1, RET, REV3L, RIF1, RIGI, RIPPLY3, SCARF2, SDHA, SDHAF2, SDHC, SDHD, SEPSECS, SEPTIN5, SERPINA3, SERPING1, SET, SLC25A1, SLC25A11, SLC2A3, SLC34A1, SNAP29, SNCA, SOX3, SPATA22, SPECC1L, SPMIP11, SRPX2, STXBP1, SYNGAP1, TAOK1, TBX2, TBX20, TBX22, TBX5, TCF4, TLR2, TLR3, TLR4, TLR5, TMEM127, TNFRSF10B, TNFRSF13B, TNFRSF13C, TNFSF12, TRPM3, TSEN15, TSEN2, TSEN34, TSEN54, TTC7A, TTR, TUBA1A, UBB, VEGFA, VHL, VPS53, WNT10A, YY1, ZDHHC8, ZMYND11, ZNF462, ZNF74

Column: 5616942.f1.docx-1-Target_names_2
Genes (162): AASS, ACE, ACVR1, ADH1A, AGO2, AIFM3, AKR1A1, AKT1, AP3B1, AQP1, ATXN2, BFAR, BLK, CAMK2N2, CASP3, CASP8, CASP9, CASR, CCL2, CD274, CD36, CD46, CD79A, CDK4, CDKN1A, CHAF1A, CNTNAP2, COL11A2, COL15A1, COL2A1, COL9A1, COL9A2, COL9A3, CP, CPA6, CREB1, CREBBP, CSF1, CSF3, CSF3R, CTNNB1, CTTN, CXCL12, CYP26A1, CYP2C9, DCLRE1C, DICER1, DMAP1, DROSHA, DSP, DVL1, EBAG9, EEIG1, ENO2, EP300, EPCAM, EPDR1, EPHX1, ERBB2, EYA1, F3, FIG4, FMOD, FMR1, FUS, FYN, FZD4, GCM2, GGT1, GP5, GP6, GPN1, GRIN2A, GTF3A, GZMB, HAND2, HCRT, HOXA1, HOXB1, HSPA4, HSPG2, ICOSLG, IFIH1, IFNB1, IL13, IL18, IL1A, IL2RG, IL5, JUP, KAT6A, LAMC3, LCK, LHPP, LRP5, MECP2, MMP11, MMP3, MMP9, MPO, MSN, MT-CO1, MTHFR, MUC1, MYC, MYH7, MYOD1, NAT2, NFIB, NOD2, NPPB, NPY, NRG1, NRP1, PCMTD1, PDE6A, PDPN, PGR, PITX2, PLAUR, PLEKHA7, POF1B, PPL, PRPH, PTCH1, PTH, RASSF1, RHOA, RNH1, SELE, SETX, SLC1A2, SMAP2, SMTN, SNAI1, SOD1, SRC, ST18, STAT2, SYP, TBX10, TBX3, TGFB1, TGFBR1, TGFBR2, TGM2, TH, TLR7, TLR8, TNC, TSSK2, TWIST1, UBE3A, USP22, VAPB, VCAN, VIT, XPO5, XRCC3, YPEL1, YPEL2, ZEB2

Column: BMRI2022-5616942.nxml--Gene_name
Caption: 54 common targets of the CQQN component and pharyngitis were considered potential key targets (**Table 2**)  The 54 potential antipharyngitis target genes of active ingredientsMMP3MAOBCYP1A2PTPN22GSTM1IL10PPP3CAEGFRSOD1MAOAIL2ERBB2CDH1IFNGBCL2ADRA2AICAM1CYP1A1CASP8HIF1ACXCL8SELEPGRSNAI1TP53ADRB1TNFCASP9IL1ACDKN1AMPOAKT1STAT3SLC5A1PTGS2ADH1CIL-1βCCND1GABRA2F3HTR2AADRB2VEGFAMYCCCNA2ACHECD40LGSTAT1RASSF1CYP3A4IL-6LTB4RCASP3MMP9
Genes (54): ACHE, ADH1C, ADRA2A, ADRB1, ADRB2, AKT1, BCL2, CASP3, CASP8, CASP9, CCNA2, CCND1, CD40LG, CDH1, CDKN1A, CXCL8, CYP1A1, CYP1A2, CYP3A4, EGFR, ERBB2, F3, GABRA2, GSTM1, HIF1A, HTR2A, ICAM1, IFNG, IL10, IL1A, IL1B, IL2, IL6, LTB4R, MAOA, MAOB, MMP3, MMP9, MPO, MYC, PGR, PPP3CA, PTGS2, PTPN22, RASSF1, SELE, SLC5A1, SNAI1, SOD1, STAT1, STAT3, TNF, TP53, VEGFA
